Paper: PMC11978181
Gene lists read by software from the paper's tables and supplementary files (Rummagene). Names were converted to human gene symbols, whatever the organism studied; row order is not kept.

Column: 12889_2025_Article_22289.nxml-Table_3-Variable
Genes (9): ATP5PF F10 F11 F2 F3 F5 F7 F8 F9
